Paper: PMC9014094
Gene lists read by software from the paper's tables and supplementary files (Rummagene). Names were converted to human gene symbols, whatever the organism studied; row order is not kept.

Column: Table4.docx-0-Gene_1; DataSheet1.docx-5-Gene_1
Caption: Click here for additional data file
Genes (16): PDE6C RBP4 ZBTB44 ADAMTS8 CEP55 PLEKHM3 NXPH1 CRYGC CRYGB ADAMTS15 CRYGD SPTLC2 ST14 SH3GL2 FFAR4 MYOF
